Gene lists read by software from the paper's tables and supplementary files (Rummagene). Names were converted to human gene symbols, whatever the organism studied; row order is not kept.

Genes (15): ACE2, BCL2A1, BCL6, FCGR1A, FOXO3, GRN, IRAK1, IRF6, ITGA5, JAK2, NLRP3, SIRT1, SOCS1, SOCS3, TLR4
Column: ijms-23-05545.nxml--Damage_Factors
Caption: For example, miR-34a regulates alveolar epithelial cell function by targeting Forkhead box O3 (FOXO3) (**Table 1**)  Targets and function of microRNA in ALI/ARDSLPSAng1BCL2A1IκBαFOXO3SOCS1C/EBPb and IL-13RSIRT1ACE2ITGA5PGRNP65BCL6TLR4IRAK1 TRAF6IRAK1importin-α3p65JAK2SOCS3CD64NLRP3Peli2

Paper: PMC9142048
